Paper: PMC6129220
Gene lists read by software from the paper's tables and supplementary files (Rummagene). Names were converted to human gene symbols, whatever the organism studied; row order is not kept.

Column: v1.xml-Table_1-CORE_MATRISOME
Genes (20): ADIPOQ, BMPER, DPT, GLDN, AGRN, CILP, EMID1, KCP, AEBP1, IGSF10, FN1, ABI3BP, COMP, FGL2, COLQ, IGFALS, ELN, CRISPLD2, FRAS1, CILP2

Column: v1.xml-Table_1-Unnamed_1
Genes (19): SBSPON, TGFBI, SLIT3, RELN, VWF, PAPLN, CCN5, NDNF, PXDN, MFGE8, SNED1, POSTN, LGI3, MGP, THSD4, NPNT, VTN, SVEP1, SPON1

Column: v1.xml-Table_1-Unnamed_2
Genes (18): COL24A1, COL7A1, COL3A1, COL15A1, COL16A1, COL28A1, COL27A1, COL13A1, COL25A1, COL12A1, COL18A1, COL2A1, COL14A1, COL19A1, COL23A1, COL22A1, COL10A1, COL17A1

Column: v1.xml-Table_1-Unnamed_3
Genes (18): PRG3, IMPG1, PRELP, HAPLN1, DCN, BGN, CHAD, ASPN, PODN, HSPG2, OGN, LUM, ACAN, PRG2, VCAN, HAPLN4, HAPLN3, FMOD
